Paper: PMC9004792
Source: Rummagene, which extracts columns of genes from supplementary tables. Genes are given as human symbols even where the study used another organism, and not in the table's order.

Column: v1.xml-Table_1-Gene
Genes (8): SLC38A2 SLC38A3 SLC38A4 SLC38A5 SLC38A7 SLC3A2 SLC7A5 SLC7A8
